Paper: PMC11263684 (part 5 of 8)
Source: Rummagene, which extracts columns of genes from supplementary tables. Genes are given as human symbols even where the study used another organism, and not in the table's order.

Column: 12276_2024_1259_MOESM2_ESM.xlsx-HCC_supple-Exhausted_T_cell
Genes (687): ABI3, ABRACL, ACP5, ACSL4, ACTG1, ACTR3, ADAM8, ADAP1, ADRB2, AGFG1, AHI1, AHNAK, AIP, AKAP13, AKAP5, ANXA1, ANXA2, APOA1, APOA2, APOBEC3C, APOBEC3G, APOC1, APOC2, APOC3, APOE, AQP3, ARAP2, ARGLU1, ARHGAP25, ARHGAP30, ARHGAP9, ARID4B, ARID5B, ARIH1, ARL4C, ARL6IP1, ARPC1B, ARPC2, ARPC3, ARPC4, ARPC5L, ASB2, ASXL2, ATF3, ATP1B3, ATP5F1C, ATP5F1D, ATP5IF1, ATP5MC2, ATP5MC3, ATP5ME, ATP8A1, ATRX, ATXN1, AUTS2, B3GNT2, BACC1, BAG3, BATF, BBLN, BCAS2, BCAS4, BIN2, BST2, BTG1, BTG3, BTLA, BUB3, C12orf57, CACYBP, CALM3, CAMK4, CAPG, CAPZA1, CAPZB, CARD16, CARHSP1, CASP4, CAST, CBLB, CCDC141, CCL3, CCL3L1, CCL4, CCL4L2, CCL5, CCR6, CD200, CD27, CD2BP2, CD38, CD3D, CD40LG, CD44, CD52, CD55, CD7, CD70, CD74, CD84, CD8A, CD8B, CDC42, CDK2AP2, CDKN1A, CDKN1B, CDKN2A, CDKN2D, CEBPD, CELF2, CEMIP2, CEP85L, CHD2, CHI3L2, CHORDC1, CHST12, CISD1, CISH, CKS2, CLEC2B, CLEC2D, CLIC3, CLK1, CLTA, CLU, CNOT2, COPZ1, CORO1A, COTL1, COX5A, CREM, CRIM1, CRIP1, CRTAM, CRYBG1, CSF1, CSK, CSNK2B, CSRNP1, CST7, CTLA4, CTSC, CTSD, CTSH, CXCL13, CXCR4, CYCS, DCP2, DDIT4, DEDD2, DENND1C, DENND2D, DGKH, DGKZ, DHRS7, DNAJA1, DNAJB1, DNPH1, DOK2, DPP4, DR1, DRAP1, DSTN, DUSP1, DUSP2, DUSP4, DUSP5, DUT, DYNLL1, DYNLT3, DZIP3, EEF1A1, EEF1B2, EEF1G, EGR2, EHBP1L1, EIF5, EIF5A, ELF1, EML4, EMP3, ENC1, ENTPD1, EOMES, EPSTI1, ETNK1, ETV1, EVL, EWSR1, EZR, FABP5, FAM107B, FAM3C, FAM53C, FASLG, FCGR3A, FCMR, FIBP, FKBP1A, FLT3LG, FOS, FOSB, FTH1, FTL, FUT8, FXYD5, FYB1, FYN, GADD45B, GALM, GAPDH, GBP2, GBP4, GEM, GET3, GFOD1, GLA, GLDC, GLIPR1, GLS, GLUD1, GLUL, GNAS, GNG5, GNLY, GOLPH3, GPBP1, GPR137B, GPR174, GPR18, GPR183, GRB2, GSTP1, GTF2I, GZMA, GZMB, GZMM, H4C3, HAVCR2, HDAC7, HEBP2, HIC1, HIF1A, HIGD2A, HLA-B, HLA-DMA, HLA-DPA1, HLA-DPB1, HLA-DQA1, HLA-DQB1, HLA-DRA, HLA-DRB1, HLA-DRB5, HMCES, HMOX1, HNRNPA2B1, HNRNPA3, HNRNPLL, HNRNPU, HOPX, HP, HPGD, HSP90AA1, HSP90AB1, HSPA4, HSPB1, HSPD1, HSPE1, HSPH1, ICAM2, ICOS, ID3, IDH2, IER2, IFI16, IFI35, IFI6, IFITM1, IFITM2, IFITM3, IFNG, IFNGR1, IGF2, IGF2R, IGFLR1, IKZF3, IL21R, IL2RB, IL6ST, IL7R, INPP4B, INPP5F, INSIG1, IPCEF1, IRF1, IRF4, IRF9, ISG15, ITGA4, ITGAE, ITM2A, ITM2B, ITM2C, ITPKB, JAK3, JPT1, KCNA3, KDM5A, KLF2, KLF3, KLF6, KLRB1, KLRC2, KLRC4, KLRG1, KLRK1, KPNA2, KRAS, KRTCAP2, LAG3, LASP1, LAT, LBH, LCK, LCP2, LFNG, LGALS1, LGALS3, LIMD2, LIMS1, LMNA, LRBA, LSM2, LSP1, LSR, LST1, LTB, LYAR, LYST, M6PR, MAN1A1, MAP1LC3A, MAP2K2, MAP3K8, MAP4K1, MAPRE2, MATK, MCL1, MCOLN2, MGAT4A, MMADHC, MS4A6A, MSN, MT-ATP6, MT-ATP8, MT-CO1, MT-CO2, MT-CO3, MT-CYB, MT-ND1, MT-ND2, MT-ND3, MT-ND4, MT-ND4L, MT-ND5, MT1E, MTHFD2, MX1, MXD4, MXI1, MYADM, MYBL1, MYL12A, MYL6B, MYLIP, MYO1E, NAB1, NAF1, NAMPT, NBL1, NCF1, NCKAP1L, NCOR2, NCR3, NDUFA3, NDUFV2, NEDD9, NELFCD, NFAT5, NFATC1, NFATC2, NFIL3, NFKBIA, NFKBID, NFKBIZ, NINJ2, NKG7, NOP53, NOSIP, NR3C1, NR4A2, NR4A3, NSD3, NUCB2, NUDT4, OASL, OAZ1, OGT, OSBPL3, PARK7, PARP1, PARP3, PARP8, PCED1B, PDCD1, PDCD4, PDE4D, PECAM1, PERP, PET100, PFKFB3, PFN1, PHLDA1, PIK3IP1, PIM3, PKM, PLAAT3, PLAAT4, PLAC8, PLIN2, PLP2, PLPP1, PMAIP1, PMF1, PNP, PNRC1, POLD4, POLR2G, POLR2J3, POLR2L, PPA1, PPM1G, PPP1CA, PPP1CC, PPP1R12A, PPP1R14B, PPP1R18, PPP1R2, PPP2CA, PRDM1, PRDX1, PRDX3, PRKCH, PSMA2, PSMB10, PSMB8, PSMB9, PSME2, PSTPIP1, PTGDR, PTGER2, PTMS, PTPN11, PTPN22, PTPN6, PTPN7, PTTG1, PYCARD, PYHIN1, RAB11B, RAB11FIP1, RAB27A, RAB37, RAB4B, RAB8B, RAC2, RASAL3, RASGRP2, RBBP6, RBCK1, RBL2, RBP4, REC8, RFTN1, RGCC, RGS1, RGS10, RGS13, RGS2, RGS3, RHBDD2, RHOB, RHOC, RHOH, RILPL2, RIN3, RIPOR2, RNF19A, RPL10, RPL11, RPL12, RPL13, RPL14, RPL17, RPL21, RPL22, RPL23A, RPL27, RPL27A, RPL3, RPL30, RPL31, RPL32, RPL34, RPL35, RPL35A, RPL36, RPL36A, RPL37, RPL37A, RPL38, RPL39, RPL41, RPL5, RPL8, RPL9, RPLP0, RPLP2, RPS10, RPS12, RPS13, RPS14, RPS16, RPS18, RPS19, RPS20, RPS21, RPS23, RPS25, RPS26, RPS27, RPS27A, RPS28, RPS29, RPS3, RPS3A, RPS4Y1, RPS5, RPS6, RPS8, RTRAF, S100A10, S100A11, S100A4, S100A6, S100PBP, S1PR1, S1PR4, S1PR5, SAMSN1, SARDH, SASH3, SAT1, SATB1, SDCBP, SEC62, SELENOH, SELPLG, SEMA7A, SEPTIN7, SERPINA1, SERPINB1, SESN1, SFMBT2, SFPQ, SH2D1A, SH3KBP1, SIRPG, SIT1, SLA, SLC25A3, SLC4A10, SLFN5, SNAP47, SNX10, SNX9, SOD1, SORBS3, SORL1, SP140, SPOCK2, SPRY2, SPTAN1, SRGN, SRRT, SRSF3, SRSF5, SRSF7, SRSF9, STARD7, STAT1, STAT3, STIP1, STMN1, STX11, SUB1, SUMO2, SVIP, SYPL1, SYT11, TAGAP, TAGLN2, TAX1BP1, TBC1D4, TC2N, TCF7, TESC, TESPA1, TF, TGFB1, TGFBR2, TIGIT, TIMMDC1, TIMP1, TLK1, TLN1, TMA7, TMEM123, TMIGD2, TNF, TNFRSF1B, TNFRSF9, TNFSF9, TOB1, TOMM7, TOPORS, TOX, TOX2, TP53INP1, TPR, TPST2, TPT1, TRAF5, TRAFD1, TRPS1, TSC22D3, TSPAN17, TSPYL2, TTC24, TTN, TTR, TUBA1B, TUBB, TWF2, TXNIP, UBASH3B, UBB, UBC, UBE2F, UBE2H, UBE2L6, UCP2, UGCG, UPP1, UTS2, VAMP5, VASP, VCAM1, VIM, WARS1, WDR1, WNK1, XAF1, XCL1, XCL2, YARS1, YPEL5, ZBTB1, ZBTB38, ZEB2, ZFP36, ZFP36L1, ZFP36L2, ZNF331, ZNF683, ZNRF1, ZYX

Column: 12276_2024_1259_MOESM2_ESM.xlsx-HCC_supple-Proliferating_T_cell
Genes (1603): AAMP, ABI3, ABRACL, ACAA2, ACADM, ACAT1, ACAT2, ACD, ACIN1, ACOT7, ACP1, ACTB, ACTG1, ACTL6A, ACTR2, ACTR3, ACYP1, ADA, ADAM8, ADH5, ADISSP, ADK, ADRB2, ADRM1, ADSL, AGFG1, AHCY, AHI1, AHNAK, AHSA1, AIF1, AIMP2, AIP, AK2, AKR1A1, AKR1B1, AKR7A2, AKT1, ALB, ALDH16A1, ALOX5AP, ALYREF, ANAPC11, ANAPC15, ANAPC5, ANKRD12, ANKRD35, ANLN, ANP32A, ANP32B, ANP32E, ANXA1, ANXA2, ANXA5, ANXA6, AOAH, AP1M1, AP1S1, AP2M1, AP2S1, APOBEC3B, APOBEC3C, APOBEC3G, APOC3, AQP3, ARF5, ARHGAP11A, ARHGAP19, ARHGDIA, ARHGEF39, ARL2, ARL3, ARL4C, ARL6IP1, ARL6IP6, ARPC1B, ARPC2, ARPC3, ARPC4, ARPC5, ARPC5L, ASF1B, ASPM, ATAD2, ATAD5, ATF3, ATIC, ATP1B3, ATP5F1A, ATP5F1B, ATP5F1C, ATP5F1D, ATP5F1E, ATP5IF1, ATP5MC1, ATP5MC2, ATP5MC3, ATP5MF, ATP5MJ, ATP5PB, ATP5PF, ATP5PO, ATP6AP1, ATP6V0B, ATP6V0E2, AURKA, AURKAIP1, AURKB, B2M, BABAM1, BACC1, BAG3, BANF1, BARD1, BATF, BAX, BAZ1B, BBX, BCAS4, BCL2L12, BCLAF1, BIRC5, BLM, BLMH, BLOC1S1, BLVRA, BOLA3, BRCA1, BRCA2, BRD10, BRI3BP, BRK1, BST2, BTG1, BTG2, BUB1, BUB1B, BUB3, BUD31, BZW2, C12orf57, C12orf75, C1QBP, C1orf35, C21orf58, C9orf40, CACYBP, CALM2, CALM3, CALR, CAMK1, CAMK4, CANX, CAP1, CAPRIN1, CAPZA1, CAPZB, CARHSP1, CASP2, CBR3, CBX1, CBX3, CBX5, CCAR1, CCDC124, CCDC167, CCDC174, CCDC18, CCDC28B, CCDC34, CCL3, CCL5, CCNA2, CCNB1, CCNB2, CCNE2, CCNF, CCNH, CCR6, CCSER2, CCT2, CCT3, CCT4, CCT5, CCT6A, CCT7, CCT8, CD2, CD320, CD37, CD38, CD3E, CD40LG, CD44, CD48, CD52, CD53, CD69, CD70, CD74, CDC123, CDC20, CDC25A, CDC25B, CDC42, CDC45, CDC6, CDC7, CDCA2, CDCA3, CDCA4, CDCA5, CDCA7, CDCA7L, CDCA8, CDK1, CDK17, CDK2, CDK2AP1, CDK2AP2, CDK4, CDK5RAP2, CDKN2A, CDKN3, CDT1, CEBPD, CENPA, CENPE, CENPF, CENPH, CENPK, CENPL, CENPM, CENPN, CENPP, CENPS, CENPU, CENPW, CENPX, CEP15, CEP55, CEP57, CEP78, CFL1, CHAF1A, CHAF1B, CHAMP1, CHCHD1, CHCHD2, CHD2, CHD4, CHEK1, CHMP2A, CHTF18, CIAO2A, CIP2A, CIRBP, CISD1, CISD3, CIT, CKAP2, CKAP2L, CKAP5, CKS1B, CKS2, CLIC1, CLK1, CLN6, CLSPN, CLTA, CMC1, CMC2, CMTM6, CNBP, CNN2, CNOT6L, CNOT9, CNTRL, COA3, COMMD4, COMMD6, COPE, COPRS, COPS3, COPS8, CORO1A, COTL1, COX16, COX5A, COX5B, COX6A1, COX6C, COX7B, COX7C, COX8A, COXFA4, CPAP, CPSF6, CRELD2, CRIP1, CS, CSE1L, CSK, CSNK2B, CSRP1, CST7, CTCF, CTLA4, CTNNAL1, CTPS1, CTSW, CXCL13, CXCR4, CXCR6, CYB5B, CYC1, CYRIB, CYTIP, DAZAP1, DBF4, DBI, DBNL, DCAF7, DCPS, DCTN2, DCTN3, DCTPP1, DCUN1D5, DCXR, DDB1, DDB2, DDOST, DDT, DDX11, DDX24, DDX39A, DDX39B, DDX5, DDX54, DECR1, DEK, DENND1C, DEPDC1, DEPDC1B, DERA, DFFA, DGKZ, DHFR, DHRS7, DHX15, DHX9, DIAPH3, DKC1, DLGAP5, DNA2, DNAJA1, DNAJB1, DNAJB11, DNAJC15, DNAJC8, DNAJC9, DNMT1, DNPH1, DONSON, DPM2, DPP3, DRG1, DSCC1, DSN1, DTL, DTYMK, DUSP1, DUSP2, DUSP23, DUSP4, DUSP5, DUT, DYNC2I2, DYNLL1, DYNLT2B, E2F1, E2F4, E2F8, EBNA1BP2, EBP, ECI1, ECT2, EEF1A1, EEF1D, EEF1E1, EFHD2, EHBP1L1, EID1, EIF1, EIF1AX, EIF2S1, EIF2S3, EIF3A, EIF3B, EIF3G, EIF3I, EIF3L, EIF4A1, EIF4A2, EIF4A3, EIF4E, EIF4EBP1, EIF4G1, EIF4H, EIF5A, EIF6, ELAVL1, ELMO1, ELOC, ELP5, EMC8, EMC9, ENO1, ENSA, ENTPD1, EPB41, EPRS1, ERAL1, ERH, ERI3, ERICH1, ERN1, ESCO2, ESD, ETF1, ETFA, ETFB, ETS1, EVL, EWSR1, EXO1, EXOSC3, EXOSC5, EXOSC8, EXOSC9, EZH2, FABP5, FAF1, FAM111A, FAM111B, FAM120A, FAM3C, FANCD2, FANCG, FANCI, FARSA, FAU, FBL, FBXO5, FDFT1, FDPS, FEN1, FH, FIBP, FIRRM, FKBP1A, FKBP3, FLII, FN3KRP, FOS, FOSB, FOXM1, FOXO1, FPGS, FTH1, FTL, FUBP1, FUS, FUT8, FXYD5, FYRD1, G3BP1, GADD45GIP1, GAPDH, GART, GBP1, GBP5, GDI2, GEM, GEN1, GET3, GGCT, GGH, GIMAP7, GINS2, GINS4, GLDC, GLRX3, GLRX5, GMNN, GMPPB, GMPS, GNAI2, GNG4, GNG5, GNLY, GON7, GPAA1, GPI, GPN3, GPR137B, GPS1, GPSM3, GRAMD1A, GRHPR, GSTK1, GSTO1, GSTP1, GTF2A2, GTF3C5, GTF3C6, GTPBP4, GTSE1, GUSB, GZMK, GZMM, H1-10, H1-2, H1-3, H1-4, H1-5, H2AC11, H2AC12, H2AC16, H2AC20, H2AC21, H2AC4, H2AC8, H2AX, H2AZ1, H2AZ2, H2BC11, H2BC15, H2BC9, H3-3A, H3C12, H3C2, H3C3, H3C4, H3C7, H3C8, H4C3, H4C4, H4C6, HACD3, HACL2, HADH, HADHA, HAT1, HAUS1, HAUS4, HAUS8, HCFC1, HCFC1R1, HCST, HDAC1, HDAC2, HDAC3, HDDC2, HDGF, HELLS, HERPUD2, HIKESHI, HINT2, HIRIP3, HJURP, HK1, HLA-A, HLA-B, HLA-C, HLA-DMA, HLA-DMB, HLA-DPA1, HLA-DPB1, HLA-DQA1, HLA-DRA, HLA-DRB1, HLA-DRB5, HLA-E, HLA-F, HLTF, HMGA1, HMGB1, HMGB2, HMGB3, HMGCS1, HMGN1, HMGN2, HMGN3, HMGXB4, HMMR, HNRNPA0, HNRNPA1, HNRNPA2B1, HNRNPA3, HNRNPAB, HNRNPC, HNRNPD, HNRNPDL, HNRNPF, HNRNPH1, HNRNPK, HNRNPL, HNRNPM, HNRNPR, HNRNPU, HNRNPUL2, HP, HP1BP3, HPRT1, HSBP1, HSD17B10, HSPA1A, HSPA1B, HSPA4, HSPA9, HSPBP1, HSPD1, HSPH1, HTATSF1, IAH1, ICMT, ID3, IDH2, IER2, IFI16, IFI27L1, IFITM1, IFITM2, IFITM3, IFNGR1, IFRD2, IFT25, IL2RG, IL7R, ILF2, ILF3, ILK, ILKAP, IMMT, IMPDH2, INCENP, IPO5, IQGAP2, ISOC2, ITGAE, ITGB1BP1, ITM2A, ITM2B, ITPA, IVNS1ABP, JPT1, JUN, JUNB, JUND, KDELR2, KEAP1, KHDRBS1, KHSRP, KIF11, KIF14, KIF15, KIF18A, KIF18B, KIF20A, KIF20B, KIF22, KIF23, KIF2A, KIF2C, KIF4A, KIFC1, KLF2, KLF3, KLF6, KLHDC3, KLRB1, KLRC2, KLRG1, KMT5A, KNL1, KNSTRN, KPNA2, KPNA3, KPNB1, KRAS, KXD1, LAG3, LAGE3, LAMTOR2, LAP3, LAPTM5, LARP7, LBR, LCP1, LDHA, LDHB, LEPROTL1, LGALS1, LGALS9, LIG1, LIME1, LIMS1, LMBRD1, LMCD1, LMNB1, LMNB2, LRR1, LRRC59, LRRFIP1, LSM14A, LSM2, LSM3, LSM4, LSM5, LSM6, LSM7, LSP1, LSR, LTB, LUC7L2, LYPLA1, LYRM4, M6PR, MACROH2A1, MAD1L1, MAD2L1, MAD2L2, MAGOH, MAGOHB, MALSU1, MANF, MAPRE1, MARCKSL1, MASTL, MATK, MAX, MAZ, MBD2, MBD3, MCM10, MCM2, MCM3, MCM4, MCM5, MCM6, MCM7, MCMBP, MCUR1, MDH1, MDH2, MEA1, MELK, MGME1, MICOS10, MIF, MIS18A, MIS18BP1, MKI67, MLEC, MLH1, MMADHC, MND1, MPC2, MPDU1, MPHOSPH9, MPST, MRE11, MRPL11, MRPL12, MRPL13, MRPL14, MRPL15, MRPL16, MRPL17, MRPL18, MRPL20, MRPL22, MRPL27, MRPL28, MRPL3, MRPL36, MRPL37, MRPL39, MRPL4, MRPL47, MRPL51, MRPL52, MRPL55, MRPL57, MRPL58, MRPS11, MRPS12, MRPS15, MRPS16, MRPS18B, MRPS24, MRPS26, MRPS34, MRPS7, MRTO4, MSH2, MSH6, MSN, MT-CO1, MT-CO3, MT-CYB, MT-ND1, MT-ND2, MT-ND3, MT-ND4, MT-ND4L, MT-ND6, MT1E, MT2A, MTA2, MTCH2, MTDH, MTFR2, MTHFD1, MTHFD2, MXD3, MYBL1, MYBL2, MYCBP, MYL6, MYL6B, MYLIP, MZT1, MZT2A, MZT2B, NAA20, NAA38, NAB1, NABP2, NACA, NAP1L1, NAP1L4, NASP, NCAPD2, NCAPD3, NCAPG, NCAPG2, NCAPH, NCAPH2, NCF1, NCK2, NCR3, NDC80, NDUFA11, NDUFA12, NDUFA13, NDUFA2, NDUFA6, NDUFA7, NDUFA9, NDUFAB1, NDUFAF3, NDUFB10, NDUFB11, NDUFB2, NDUFB3, NDUFB6, NDUFB7, NDUFB8, NDUFB9, NDUFC2, NDUFS2, NDUFS3, NDUFS6, NDUFS7, NDUFS8, NDUFV1, NDUFV2, NEDD8, NEIL3, NEK2, NELFCD, NELFE, NENF, NFYC, NHERF1, NHP2, NIN, NME1, NME2, NMI, NOLC1, NONO, NOP10, NOP14, NOP53, NOP56, NOP58, NPM1, NR2C2AP, NR4A1, NRGN, NRM, NSD2, NSMCE1, NT5C, NT5DC2, NUBP2, NUCB2, NUCKS1, NUCLEOLIN, NUDC, NUDCD2, NUDT1, NUDT21, NUDT5, NUDT8, NUF2, NUP107, NUP210, NUP37, NUP50, NUP62, NUP93, NUSAP1, NUTF2, OASL, OAZ1, ODC1, ODF2, OIP5, OLA1, ORC1, ORC6, OSGEP, OST4, OXCT1, P4HB, PA2G4, PABPN1, PAFAH1B3, PAICS, PALM2AKAP2, PAQR4, PARK7, PARP1, PARP2, PARP8, PARPBP, PARVB, PBK, PBRM1, PBXIP1, PCBD1, PCBP1, PCBP2, PCLAF, PCMT1, PCNA, PCNT, PCNX1, PDAP1, PDCD1, PDCD4, PDCD5, PDE4B, PDHA1, PDIA3, PDIA6, PDLIM1, PDS5A, PDS5B, PDXP, PEBP1, PFDN2, PFDN5, PFDN6, PFKL, PFN1, PGAM1, PGD, PGK1, PGP, PHB1, PHB2, PHF1, PHF19, PHF5A, PHGDH, PHLDA1, PHPT1, PIF1, PIGX, PIK3IP1, PIMREG, PIN1, PKM, PKMYT1, PLAC8, PLEKHJ1, PLK1, PLK4, PLSCR1, PMAIP1, PMF1, PMM1, PMVK, PNKD, PNN, PNRC1, POC1A, POLA1, POLA2, POLD1, POLD2, POLD3, POLDIP2, POLE2, POLE4, POLQ, POLR2E, POLR2G, POLR2H, POLR2K, POLR3K, POMP, POP4, POP5, POP7, PPA1, PPDPF, PPIA, PPIB, PPIF, PPIG, PPIH, PPIL1, PPM1G, PPP1CA, PPP1CC, PPP1R14B, PPP1R15A, PPP1R7, PPP2CA, PPP2R1A, PPP4C, PPP6R1, PRC1, PRDX1, PRDX2, PRDX3, PRDX4, PRDX5, PRDX6, PRELID1, PREX1, PRF1, PRIM1, PRIM2, PRKDC, PRMT1, PRPF19, PRPF38A, PRPF40A, PRPS2, PRPSAP1, PRR11, PSAT1, PSIP1, PSMA1, PSMA2, PSMA3, PSMA4, PSMA5, PSMA6, PSMA7, PSMB1, PSMB10, PSMB2, PSMB3, PSMB4, PSMB5, PSMB6, PSMB7, PSMB8, PSMB9, PSMC1, PSMC2, PSMC3, PSMC3IP, PSMC4, PSMC5, PSMD1, PSMD11, PSMD13, PSMD14, PSMD2, PSMD3, PSMD4, PSMD6, PSMD7, PSMD8, PSMD9, PSME2, PSME3IP1, PSMG1, PSMG2, PSMG3, PSPC1, PSRC1, PTBP1, PTGDR, PTGER2, PTGES3, PTMA, PTPA, PTPN11, PTPN22, PTPN6, PTPN7, PTPRC, PTPRCAP, PTTG1, PUF60, PXMP2, PYCARD, PYCR2, PYM1, RAB11A, RAB11B, RAB1B, RAB27A, RAB5IF, RAB8A, RABL6, RAC1, RAC2, RACGAP1, RAD21, RAD23A, RAD23B, RAD51, RAD51AP1, RAD51C, RAD54L, RALGAPA1, RALGDS, RALY, RAN, RANBP1, RANGAP1, RAVER1, RBBP4, RBBP7, RBBP8, RBM17, RBM3, RBM42, RBMX, RBX1, RCC1, RCC2, RCSD1, RECQL, RECQL4, RER1, RESF1, RFC1, RFC2, RFC3, RFC4, RFC5, RFWD3, RGS10, RHEB, RHOA, RHOG, RMI2, RNASEH2A, RNASEH2B, RNASEH2C, RNASEK, RNF125, RNF187, RNPS1, RPA1, RPA2, RPA3, RPIA, RPL10, RPL11, RPL13, RPL14, RPL17, RPL19, RPL21, RPL22, RPL22L1, RPL23A, RPL24, RPL26, RPL26L1, RPL27A, RPL28, RPL29, RPL3, RPL30, RPL31, RPL32, RPL34, RPL35A, RPL36, RPL36A, RPL36AL, RPL37, RPL37A, RPL38, RPL39, RPL39L, RPL41, RPL5, RPL6, RPL9, RPLP0, RPLP2, RPP30, RPS12, RPS13, RPS14, RPS15, RPS15A, RPS17, RPS18, RPS19, RPS20, RPS21, RPS23, RPS24, RPS25, RPS27, RPS27A, RPS27L, RPS28, RPS29, RPS3, RPS3A, RPS4Y1, RPS7, RPS8, RPSA, RRM1, RRM2, RRP1B, RRP36, RRP7A, RTN3, RTRAF, RUMY2, RUVBL1, RUVBL2, S100A6, S1PR1, SAC3D1, SACK1D, SAE1, SAMD1, SAMD3, SARAF, SARNP, SASS6, SATB1, SAXO6, SCCPDH, SDF2L1, SDHA, SDHC, SEC11A, SEC13, SEC62, SELENOH, SELENOM, SELENOW, SEM1, SEPHS1, SEPTIN6, SEPTIN7, SERBP1, SERPINA1, SERPINB1, SET, SF3A2, SF3A3, SF3B2, SF3B3, SF3B4, SF3B5, SF3B6, SFPQ, SFXN1, SGO1, SGO2, SH2D1A, SH3BP1, SHCBP1, SHMT1, SHMT2, SIGMAR1, SIPA1, SIRPG, SIT1, SIVA1, SKA1, SKA2, SKA3, SLAMF1, SLBP, SLC1A4, SLC1A5, SLC25A1, SLC25A11, SLC25A3, SLC25A39, SLC25A5, SLC29A1, SLC2A3, SLC2A4RG, SLC35B1, SLC35D2, SLC43A3, SLC7A5, SLCO4A1, SLIRP, SLX9, SMAD7, SMARCA4, SMARCB1, SMARCC1, SMC1A, SMC2, SMC3, SMC4, SMC5, SMC6, SMCO4, SMS, SNAP47, SNF8, SNRNP25, SNRNP40, SNRNP70, SNRPA, SNRPA1, SNRPB, SNRPC, SNRPD1, SNRPD2, SNRPE, SNRPF, SNRPG, SNX10, SOCS3, SOD1, SON, SPAG5, SPATS2L, SPC24, SPC25, SPCS3, SPDL1, SPINDOC, SPOCK2, SPTBN1, SQOR, SQSTM1, SRGN, SRI, SRM, SRP9, SRPK1, SRSF1, SRSF10, SRSF2, SRSF3, SRSF4, SRSF7, SRSF9, SSBP1, SSNA1, SSR4, SSRP1, STAT5A, STIL, STIP1, STK17A, STK17B, STK39, STMN1, STOML2, STX11, SUB1, SUCLG1, SUMO1, SUMO2, SUMO3, SUPT16H, SURF4, SUZ12, SYNCRIP, SZRD1, TACC3, TADA3, TAF15, TALDO1, TAP1, TARS1, TBCB, TC2N, TCERG1, TCF19, TCF7, TCP1, TEDC1, TESC, TEX30, TFDP1, TGFB1, TGIF1, THOC3, THOC6, THOP1, THRAP3, TIGIT, TIMCC, TIMELESS, TIMM10, TIMM13, TIMM17A, TIMM17B, TIMM23, TIMM8B, TIMMDC1, TIPIN, TK1, TKT, TLN1, TMA7, TMEM106C, TMEM109, TMEM126A, TMEM14A, TMEM14B, TMEM14C, TMEM160, TMEM167A, TMEM18, TMEM97, TMPO, TMUB1, TMX1, TNFAIP3, TNFRSF9, TNFSF14, TNFSF9, TOMM22, TOMM40, TOMM5, TOMM6, TOMM7, TOP1, TOP2A, TOPBP1, TOR3A, TOX, TOX2, TPGS2, TPI1, TPM3, TPM4, TPR, TPRKB, TPT1, TPX2, TRA2B, TRAP1, TRAPPC1, TRAPPC2L, TRIM26, TRIM28, TRIM59, TRIOBP, TRIP13, TRMT112, TRNAU1AP, TROAP, TSC22D3, TSEN15, TTF2, TTK, TUBA1B, TUBA1C, TUBB, TUBB4B, TUBG1, TUFM, TWF2, TXN, TXN2, TXNDC17, TXNDC9, TXNIP, TXNL1, TXNL4A, TYMS, U2AF2, UBA1, UBA2, UBA52, UBALD2, UBASH3B, UBE2A, UBE2C, UBE2D2, UBE2D3, UBE2I, UBE2L3, UBE2L6, UBE2N, UBE2S, UBE2T, UBE2V2, UBE3A, UBR7, UBTF, UCHL5, UCK2, UFD1, UHRF1, UNG, UQCC2, UQCR10, UQCR11, UQCRB, UQCRC1, UQCRC2, UQCRFS1, UQCRH, UQCRQ, URM1, USP1, USP39, UTP18, VAMP2, VASP, VBP1, VDAC1, VDAC2, VDAC3, VIM, VMA21, VOPP1, VPS25, VPS29, VRK1, WARS1, WBP2, WDHD1, WDR1, WDR18, WDR5, WDR54, WDR76, WDR77, WDR83OS, WEE1, WSB2, XCL1, XPO1, XRCC1, XRCC5, XRCC6, YBX1, YEATS4, YIF1B, YPEL3, YPEL5, YWHAB, YWHAE, YWHAH, YWHAQ, ZCRB1, ZDHHC12, ZFAND2A, ZFP36, ZFP36L2, ZNF207, ZNF367, ZNF706, ZNRD2, ZNRF1, ZWILCH, ZWINT, ZYX

Column: 12276_2024_1259_MOESM2_ESM.xlsx-HCC_supple-MAIT; 12276_2024_1259_MOESM2_ESM.xlsx-HCC_supple-NK_gd-like_T_cell
Genes (562): ABI3, ACP5, ACP6, AGFG1, AHSA1, AKAP13, AKNA, ALB, AMBP, AMD1, ANKRD37, ANXA1, AOAH, APOA1, APOA2, APOBEC3G, APOC1, APOC2, APOC3, APOE, AQP3, ARAP2, AREG, ARGLU1, ARHGAP9, ARID5B, ARIH1, ARL4D, ARL6IP1, ARPC2, ARPC5L, ASB2, ASXL2, ATF3, ATP1B3, ATP5IF1, ATP8A1, ATXN1, B3GNT2, BAG3, BATF, BCAS2, BCAS4, BCL2, BHLHE40, BLOC1S1, BRD2, BTG1, BTG2, BTG3, BUB3, C12orf75, C3, CACYBP, CALM3, CAMK4, CAPG, CARHSP1, CASP3, CBLB, CCDC107, CCL3, CCL3L1, CCL4, CCL4L2, CCL5, CCR6, CD151, CD244, CD27, CD38, CD40LG, CD48, CD52, CD63, CD69, CD70, CD74, CD83, CD84, CD8A, CD8B, CDKN1A, CDKN2A, CEBPB, CEBPD, CEMIP2, CERK, CHMP1B, CHORDC1, CHST12, CISH, CITED2, CKS2, CLEC2B, CLEC2D, CLIC3, CLK1, CLU, CMC1, COTL1, COX8A, CRTAM, CSF1, CSK, CST7, CTLA4, CTSA, CTSC, CTSD, CTSH, CXCR3, CXCR4, CYCS, CYRIB, DCXR, DDX3X, DEDD2, DENND2D, DNAJA1, DNAJA4, DNAJB1, DNAJB4, DOCK8, DOK2, DPP4, DTHD1, DUSP16, DUSP2, DUSP4, DUSP5, DYNLL1, DYNLT3, EEF1A1, EEF1B2, EEF1G, EEF2, EGR1, EIF4A3, EIF5, ELF1, EMP3, EOMES, ERN1, ETNK1, EVI2B, EZR, F2R, FABP5, FAM53C, FASLG, FCRL6, FGB, FKBP11, FKBP1A, FKBP4, FLT3LG, FOSB, FTH1, FTL, FUS, FUT8, FXYD5, FYB1, FYN, G3BP2, GAPDH, GBP2, GBP4, GFOD1, GIMAP4, GLA, GLUL, GNLY, GPR137B, GPR174, GPR183, GPR65, GSTP1, GTF2B, GTF2I, GYG1, GZMA, GZMB, GZMH, GZMK, H2AX, H2AZ1, H3-3B, HLA-DMA, HLA-DPA1, HLA-DPB1, HLA-DQA1, HLA-DQA2, HLA-DQB1, HLA-DRA, HLA-DRB1, HLA-DRB5, HMGB2, HMGN2, HNRNPA2B1, HNRNPLL, HNRNPU, HP, HPGD, HSP90AA1, HSP90AB1, HSPA1A, HSPA1B, HSPA4, HSPA6, HSPA8, HSPB1, HSPD1, HSPE1, HSPH1, ICAM2, ICOS, ID3, IDH2, IDI1, IER5L, IFI16, IFNG, IFNGR1, IFRD1, IGF2, IKZF3, IL10RA, IL18RAP, IL23R, IL2RB, IL4I1, IL6ST, IL7R, INPP4B, INSIG1, IQGAP1, ISG15, ITGA4, ITGAL, ITGB1, ITGB2, ITK, ITM2A, ITM2B, JAML, JPT1, JUN, JUND, KDSR, KIF5C, KLF6, KLRB1, KLRC2, KLRC4, KLRD1, KLRG1, KLRK1, KPNA2, LAG3, LBH, LFNG, LGALS1, LGALS3, LIMS1, LMNB1, LRBA, LSP1, LST1, LTB, LTK, LYST, MAP1LC3A, MAP4, MAPRE2, MARCKSL1, MBNL1, MCL1, MCOLN2, MGAT4A, MRPL18, MSN, MT-CO1, MT-ND6, MT1E, MYBL1, MYO1G, NACA, NAMPT, NAP1L4, NCF1, NCOA7, NCOR2, NCR3, NELFCD, NEU1, NFATC2, NFIL3, NFKBIA, NFKBIZ, NHERF1, NIN, NKG7, NOP53, NOSIP, NR1D1, NR4A1, NR4A2, NR4A3, NRIP1, NUCB2, OASL, OAZ1, ODF2L, ORM1, OSTF1, OXNAD1, PARK7, PBXIP1, PDCD1, PDCD4, PDE4D, PECAM1, PER1, PERP, PFKFB3, PFN1, PHACTR2, PIK3R1, PLAAT3, PLAAT4, PLEK, PLIN2, PLP2, PMAIP1, PMEPA1, PPM1G, PPP1CC, PPP1R14B, PPP1R15A, PPP1R16B, PPP1R2, PPP3CC, PRKACB, PRKCH, PRNP, PRR5, PSMB10, PSMB8, PSMB9, PTGER2, PTPN11, PTPN6, PTPN7, PTPRC, PTTG1, PYCARD, PYHIN1, RAB1B, RAB27A, RAB37, RAC1, RACK1, RALGAPA1, RARA, RBP4, RCAN3, RESF1, RGCC, RGS1, RGS2, RHOB, RHOH, RILPL2, RIN3, RNASET2, RNF19A, RNF213, RORA, RORC, RPL10, RPL10A, RPL11, RPL13, RPL14, RPL17, RPL18, RPL18A, RPL19, RPL21, RPL22, RPL27, RPL28, RPL29, RPL3, RPL30, RPL31, RPL32, RPL34, RPL35, RPL35A, RPL36, RPL36A, RPL37, RPL37A, RPL38, RPL39, RPL4, RPL41, RPL5, RPL6, RPL7, RPL8, RPL9, RPLP0, RPLP1, RPLP2, RPS12, RPS13, RPS14, RPS16, RPS17, RPS18, RPS19, RPS2, RPS20, RPS21, RPS23, RPS25, RPS26, RPS27A, RPS28, RPS29, RPS3, RPS3A, RPS4X, RPS4Y1, RPS5, RPS6, RPS8, RPS9, RPSA, RUNX2, S100A10, S100A11, S100A4, S100A6, S100PBP, SAMSN1, SAT1, SATB1, SDCBP, SEC61B, SEMA4D, SERPINA1, SERPINB1, SERPINH1, SERTAD1, SFMBT2, SFPQ, SGK1, SH2D1A, SH3KBP1, SIRPG, SLA2, SLAMF1, SLAMF7, SLC25A3, SLC4A10, SLF1, SLFN5, SMC4, SMCHD1, SNAP47, SOD1, SORL1, SPOCK2, SPRY1, SPTAN1, SRGN, SRRT, SRSF3, SRSF7, SRSF9, STAT3, STIP1, STK17A, STMN1, STX11, SUB1, SUZ12, SYTL3, TAGAP, TBX21, TC2N, TCF7, TCP1, TENT5C, TESC, TF, TGFB1, TGFBR2, THEMIS, TIGIT, TIMP1, TIPARP, TLE1, TLN1, TMEM123, TMIGD2, TMPO, TNF, TNFAIP3, TNFAIP8, TNFRSF1B, TNFRSF25, TNFRSF9, TNFSF13B, TNFSF9, TOB1, TOX, TOX2, TPR, TPST2, TPT1, TRAF5, TSPAN15, TSPYL2, TTC39C, TTR, TUBA1A, TUBA4A, TUBB, TUBB4B, UBA52, UBB, UBC, UBE2F, UBE2S, UCP2, VCAM1, VEGFB, VIM, VPS37B, VSIR, VTN, WNK1, XBP1, XCL1, XCL2, YBX3, YPEL5, ZBTB16, ZBTB38, ZEB2, ZFAND2A, ZFAND5, ZFP36L1, ZFP36L2, ZNF331, ZNF683

Column: 12276_2024_1259_MOESM2_ESM.xlsx-HCC_supple-Apoptotic_T_cell
Genes (605): ABI3, ABRACL, ACTB, ACTG1, ADRM1, AIP, ALB, ALKBH7, ALOX5AP, ALYREF, AMBP, ANAPC13, ANAPC16, ANKRD44, ANP32B, ANP32E, ANXA1, ANXA2, AP1M1, APBB1, APH1A, APOA1, APOA2, APOC1, APOC2, APOC3, APOE, AREG, ARF1, ARF4, ARHGDIA, ARHGDIB, ARL4A, ATF3, ATOX1, ATP5F1A, ATP5F1B, ATP5F1E, ATP5MC2, ATP5MC3, ATP5MF, ATP5MG, ATP5MK, ATP5PB, ATP5PO, ATP6AP2, ATP6V1F, ATP6V1G1, B2M, BBLN, BCAS2, BCL3, BCL7C, BHLHE40, BIN1, BRK1, BTF3, BTG1, C12orf57, C12orf75, C3, CALM1, CALM2, CAPZA2, CAPZB, CCDC124, CCDC167, CCDC59, CCDC85B, CCL3L1, CCL4, CCL5, CCM2, CCNI, CD160, CD3D, CD3E, CD48, CD52, CD81, CDC26, CDK2AP2, CEBPD, CES1, CFL1, CHCHD1, CHCHD2, CHMP2A, CHMP4B, CIAO2B, CIB1, CISD3, CKLF, CKS2, CLIC3, CLINT1, CMC1, CNBP, CNDP2, COMMD6, COMMD7, COPS9, CORO1A, COTL1, COX14, COX17, COX4I1, COX5B, COX6A1, COX6B1, COX7A2L, COX7C, COX8A, CREM, CRIP1, CSNK2B, CSRNP1, CST7, CTBP1, CUTA, CXCR4, CYBA, CYCS, CYTIP, DAZAP1, DBI, DCTN2, DDIT4, DEDD2, DGCR6L, DGUOK, DNAJA1, DNAJB9, DNAJC19, DRAP1, DSTN, DUSP1, DUSP2, DUSP4, DYNLL1, EEF1A1, EEF1B2, EEF1D, EEF1G, EEF2, EFHD2, EIF1, EIF2S2, EIF3E, EIF3F, EIF3G, EIF3J, EIF3K, EIF3L, EIF3M, EIF4A1, EIF4A3, EIF4EBP2, EIF5A, ELOB, ELOF1, EMC4, ENSA, ENY2, ERG28, ERGIC1, ERGIC3, ERP29, FABP5, FAM177A1, FASTK, FAU, FDPS, FGB, FLOT1, FLT3LG, FMC1, FN1, FTH1, GABARAP, GABARAPL1, GADD45B, GADD45GIP1, GAPDH, GBP1, GBP5, GC, GIMAP2, GLS, GLTP, GMFG, GNB2, GNL1, GPSM3, GSTP1, GTF2A2, GTF2B, GUK1, GYG1, GYPC, GZMB, GZMH, GZMM, H2AZ1, H3-3A, H3C4, H4C3, HARS1, HAX1, HCST, HIGD2A, HINT1, HLA-DMA, HLA-DQA2, HMGA1, HMGB2, HMGN2, HNRNPA0, HNRNPA1, HNRNPAB, HNRNPF, HOPX, HP, HSPA5, ICAM2, ID2, IFI6, IFITM1, IFITM2, IFITM3, IGBP1, IL32, IL7R, ISCU, ISG20, JPT1, JTB, JUNB, JUND, KGD4, KLF2, KLRB1, KLRC4, KRTCAP2, LDHA, LGALS1, LIMD2, LIME1, LITAF, LMNA, LPXN, LSM1, LSM4, LSM5, LYAR, MAP2K2, MCRIP1, MCUB, MDFIC, MDH2, METRNL, METTL5, METTL9, MICOS13, MIF, MIF4GD, MMADHC, MRPL10, MRPL11, MRPL13, MRPL18, MRPL22, MRPL33, MRPL41, MRPL51, MRPS21, MT-ATP6, MT-ATP8, MT-CO1, MT-CO2, MT-CO3, MT-CYB, MT-ND1, MT-ND2, MT-ND3, MT-ND4, MT-ND4L, MT-ND5, MT-ND6, MT1F, MT2A, MTFP1, MVP, MYDGF, MYL12B, MYL6, MZT2B, NACA, NCF1, NCR3, NDUFA10, NDUFAB1, NDUFB10, NDUFB4, NDUFB7, NDUFS7, NEDD8, NENF, NFKBIA, NFU1, NHP2, NKAP, NKG7, NME2, NOP53, NOSIP, NPM1, NR4A1, NSMCE1, NSMCE3, NUDC, OAZ1, OGDH, OPTN, ORAI1, ORMDL1, OST4, OSTF1, OXA1L, PARVG, PAXX, PCBP1, PCBP2, PDAP1, PDCL3, PER1, PERP, PET100, PFDN5, PFKFB3, PFN1, PHF20, PIM2, PKM, PKN1, PLAAT4, PLIN2, PLSCR3, PMAIP1, PNRC1, POLD4, POLR1H, POLR2J, POLR2L, PPA1, PPIA, PPIB, PPM1G, PPP1CA, PPP1R14B, PPP1R7, PPP6C, PRDX1, PRDX6, PRELID1, PRF1, PRR5, PSMA5, PSMB1, PSMB10, PSMB8, PSMB9, PSMC4, PSMD11, PSME1, PSME3IP1, PTGES3, PTMA, PTPRC, PTPRCAP, PYURF, R3HDM4, RAB5IF, RAB9A, RABAC1, RACK1, RAN, RANGRF, RARA, RASSF1, RBIS, RBM3, RBM38, RBP4, RGCC, RGL4, RGS10, RGS2, RHOG, RNASEK, RNF181, RNPS1, ROMO1, RPA3, RPIA, RPL10, RPL10A, RPL11, RPL12, RPL13, RPL13A, RPL14, RPL15, RPL17, RPL18, RPL18A, RPL19, RPL21, RPL22, RPL22L1, RPL23, RPL23A, RPL24, RPL26, RPL27, RPL27A, RPL28, RPL29, RPL3, RPL30, RPL31, RPL32, RPL34, RPL35, RPL35A, RPL36, RPL36A, RPL36AL, RPL37, RPL37A, RPL38, RPL39, RPL4, RPL41, RPL5, RPL6, RPL7, RPL7A, RPL8, RPL9, RPLP0, RPLP1, RPLP2, RPS11, RPS12, RPS13, RPS14, RPS15, RPS15A, RPS16, RPS17, RPS18, RPS19, RPS19BP1, RPS2, RPS20, RPS21, RPS23, RPS24, RPS25, RPS27, RPS27A, RPS28, RPS29, RPS3, RPS3A, RPS4X, RPS4Y1, RPS5, RPS6, RPS6KA3, RPS7, RPS8, RPS9, RPSA, RSL1D1, RTF2, S100A10, S100A4, S100A6, SAA1, SAP18, SATB1, SCAND1, SEC61G, SELENOK, SELENOT, SELPLG, SERF2, SERP1, SERPINA1, SERPINA3, SERTAD1, SH3BGRL3, SIAH2, SIGIRR, SIVA1, SLC25A3, SLC25A5, SLC25A6, SLC38A1, SMDT1, SMIM15, SMPD1, SNRPB, SNRPB2, SNRPD1, SNRPD2, SNRPF, SOD1, SPOCK2, SRGN, SRM, SRP19, SRRT, SS18L2, SSBP1, SSR2, SSU72, ST13, STRAP, STX10, SUB1, SUCLG1, SUMO2, SURF2, SVIP, SYNE2, TAF10, TALDO1, TF, TGIF1, TLE5, TMA7, TMEM109, TMEM134, TMEM141, TMEM14B, TMEM183A, TMEM219, TMEM256, TMEM258, TMIGD2, TMOD3, TMSB10, TMSB4X, TMUB1, TNFAIP3, TOMM20, TOMM22, TOMM7, TPI1, TPT1, TRAM1, TRAPPC6A, TRIR, TRMT112, TSC22D3, TTR, TUBA1B, TUBA1C, TUBA4A, TUBB, TUBB4B, TUFM, TWF2, UBA52, UBB, UBC, UBE2J1, UBE2L6, UBE2M, UBE2S, UBL5, UBL7, UQCR10, UQCR11, UQCRB, UQCRH, UQCRQ, UXT, VAMP8, VMA22, VPS51, VTN, WAS, WDR45, WDR83OS, YBX1, YPEL5, ZFAND2A, ZFP36, ZMAT2, ZNF428, ZNF706
